Paper: PMC11963679
Source: Rummagene, which extracts columns of genes from supplementary tables. Genes are given as human symbols even where the study used another organism, and not in the table's order.

Column: 12864_2025_11424_MOESM5_ESM.xlsx-Supplementary_table_5-Target_mRNA
Genes (440): AAMP, AATF, ABCA12, ABCD1, ACAD10, ACOX3, ACSBG2, ACTR1B, ADAM8, ADAMTS18, ADAT1, ADD2, ADGRL1, ADH5, ADORA3, AGRN, AKAP10, ANAPC5, ANKS3, ANKZF1, ANXA11, ANXA2, AP5Z1, ARHGEF37, ARHGEF4, ARMC12, ARPC5L, ARSK, ARSL, ASB1, ASZ1, ATF3, ATG4B, ATP5MC1, ATP7A, AVEN, B3GAT3, B4GALT4, BACH1, BATF2, BCL2L12, BDNF, BGN, BID, BLVRA, BMP4, BOC, BPIFB2, BPNT1, BRAT1, BRD1, C12orf57, C1orf74, C5, C8B, CA7, CACNG1, CALCOCO2, CARD19, CATSPERQ, CBL, CBX6, CCNQ, CD276, CDKN2C, CEBPE, CELF1, CEP250, CERS5, CFL2, CHMP6, CHRNG, CHST12, CIDEB, CLASRP, CLDND1, CLEC2L, CNN1, CNOT6, COL11A2, COL4A4, COPG1, COPS7B, CORIN, CORO1B, COXFA4L2, CPNE1, CUEDC1, CUTC, CYBC1, CYP20A1, DAPK2, DBF4B, DDIT4, DDX39A, DDX46, DDX55, DIPK1C, DIS3L2, DISP2, DKK1, DLL4, DLST, DMAP1, DNAH17, DNAJB2, DOCK10, DPEP1, DPH1, DSG3, DUSP26, DVL1, DYSF, EARS2, EBI3, EDAR, EFEMP2, EIF1AD, ELMO3, EMILIN2, ENOX2, EPHA1, EPHX3, EPO, ERGIC1, ESAM, ETV1, EXOC7, FAM209B, FAM78A, FASTKD5, FBLN5, FBXL15, FBXL18, FBXO25, FBXO5, FCER2, FFAR2, FKBP14, FMNL3, FOXJ1, FRMD4A, GATA2, GGA3, GGT5, GGT7, GIPC3, GJA4, GJC2, GLIPR2, GLMN, GLS2, GNLY, GNMT, GNS, GP1BB, GP2, GPR157, GRAMD1B, GRTP1, GSN, GSTA1, GTF2I, GTF2IRD1, GTPBP4, H2AZ2, HDAC1, HDAC5, HESX1, HNF1B, HSF1, HYAL1, IGF1, IGSF1, IGSF8, IGSF9, IKZF3, IL16, IL2RA, ING4, INHBB, INPP5J, IPO9, IPPK, IRAK4, ISOC1, IVD, IZUMO4, KAT5, KATNB1, KAZN, KCNJ8, KCNK3, KHSRP, KIAA0586, KIAA1549L, KIF1B, KIF26B, KLF1, KLF15, KLHDC9, KLHL15, KRT75, LAMB1, LAMC1, LAYN, LENG1, LIG3, LPIN1, LRP5, LRRC45, LRRC74A, LZTR1, MAMSTR, MAN2B2, MAP3K11, MAP3K4, MAP3K9, MAPK15, MAPK8IP1, MAPKAPK3, MARCHF10, MAST3, MBNL2, MCRIP1, MEX3D, MLIP, MLPH, MLXIPL, MMRN1, MPND, MPZL1, MRPL15, MRPL24, MRPL43, MRPL54, MSMP, MTCH1, MVB12B, MYBL2, MYL1, MYO1A, MYO1G, MYOG, MYOM1, NAAA, NCAPD3, NCDN, NCOR2, NCSTN, NDRG2, NDUFA10, NDUFAF1, NEK2, NEK4, NELFB, NEUROG3, NFAM1, NFATC4, NFIC, NKAP, NQO1, NRBP1, NRDE2, NSD1, NT5C3A, NWD1, NXF1, NYAP2, OAS2, OS9, P2RY6, PAMR1, PCDH8, PDIA6, PDLIM1, PDLIM7, PEF1, PFKL, PGLS, PHF7, PIGK, PIK3IP1, PIK3R6, PISD, PLCD1, PLD3, PLD4, PLIN5, PLK2, PLPP1, PMEPA1, PNKD, PODNL1, POFUT3, POPDC3, PPP4C, PRMT5, PRPSAP1, PRR33, PRR7, PSMC3, PSMD10, PSMD2, PSORS1C2, PTPN3, PUF60, R3HCC1, RAB15, RAB1B, RAB32, RAE1, RAF1, RAMP3, RANBP1, RASAL1, RASSF1, RBBP7, RBFA, RBM25, RBM41, RDH16, RECQL5, REV1, RFC5, RGS12, RGS3, RGS9, RHCE, RNASEH2B, RNF166, RNF220, RNF4, ROBO4, RPS6KB2, RTN4R, RUFY2, RUNDC3A, RUSC2, RWDD3, RXRG, SAC3D1, SALL2, SAMD14, SART3, SDHB, SDSL, SEMA4C, SIPA1, SKI, SLC10A3, SLC12A7, SLC16A5, SLC25A38, SLC25A39, SLC30A3, SLC30A8, SLC39A13, SLC3A1, SLC4A11, SLC5A12, SMCO1, SMIM32, SMPX, SMYD3, SNRPA1, SNX17, SPDEF, SPDL1, SPEN, SPMIP11, SPRYD3, SPSB2, ST3GAL4, STKLD1, STN1, STRIP1, STUB1, SYDE1, TAF1A, TAMALIN, TARBP2, TAS1R1, TBC1D17, TBX21, TH, THBS1, TK1, TMC4, TMEM144, TMEM150A, TMEM163, TMEM184B, TMPRSS2, TMUB2, TNFAIP2, TNFSF13, TNK2, TPPP3, TRAPPC14, TRH, TRIM8, TRIT1, TRPV5, TSNAXIP1, TSPAN5, TSPEAR, TTC13, TTLL5, TXNRD1, UBA3, USP31, VAC14, VARS2, VAV1, VDAC1, VEGFA, VPS37B, VSTM2B, VTN, VWA3A, WDR25, WDR59, WEE1, WFS1, XKR8, XPO4, XYLT2, YPEL3, ZC2HC1C, ZDHHC16, ZDHHC22, ZFYVE26, ZIC4, ZMYND10, ZNF213, ZNF335, ZNF687, ZNF79, ZNFX1

Column: 12864_2025_11424_MOESM8_ESM.xlsx-Supplementary_Table_8-node1
Genes (221): AAMP, AATF, ABCA12, ACAD10, ACOX3, ACSBG2, ACTR1B, ADAM8, ADD2, ADGB, ADGRL1, ADH5, ADORA3, AGRN, AKAP10, ANAPC5, ANKS3, ANKZF1, ANXA11, ANXA2, AP5Z1, ARPC5L, ARSK, ASB1, ATF3, ATP5MC1, ATP7A, B3GAT3, B4GALT4, BACH1, BATF2, BDNF, BGN, BMP4, BPIFB2, BRD1, C1orf74, C5, C8B, CA7, CACNG1, CALCOCO2, CARD19, CBL, CBX6, CDKN2C, CELF1, CEP250, CERS5, CFL2, CHMP6, CHRNG, CHST12, CIDEB, CLEC2L, CNN1, CNOT6, COL11A2, COL4A4, COPG1, COPS7B, CORIN, CORO1B, COXFA4L2, CUEDC1, CUTC, DBF4B, DDIT4, DDX39A, DDX46, DDX55, DIS3L2, DISP2, DKK1, DLL4, DLST, DMAP1, DNAH17, DNAJB2, DOCK10, DUSP26, DVL1, DYSF, EARS2, ECE2, EFEMP2, ENOX2, EPHX3, EPO, ERGIC1, ESAM, ETV1, EXOC7, FBLN5, FBXL15, FBXO25, FBXO5, FKBP14, FOXJ1, FRMD4A, GATA2, GGT5, GGT7, GIPC3, GJA4, GJC2, GLIPR2, GLS2, GNLY, GNMT, GNS, GP2, GPR157, GRAMD1B, GRTP1, GSN, GSTA1, GTF2I, GTF2IRD1, GTPBP4, H2AZ2, HDAC1, HDAC5, HNF1B, HSF1, IGF1, IKZF3, IL2RA, INPP5J, IPO9, ISOC1, KAT5, KATNB1, KAZN, KCNK3, KHSRP, KIF1B, KLHDC9, KLHL15, LAMB1, LAMC1, LENG1, LIG3, LPIN1, MAN2B2, MAP3K11, MAP3K9, MAPK15, MAPKAPK3, MARCHF10, MLXIPL, MMRN1, MPND, MRPL15, MRPL24, MRPL43, MTCH1, MVB12B, MYBL2, MYL1, MYO1A, NBEAL1, NCOR2, NCSTN, NDUFA10, NEK2, NEK4, NFAM1, NFATC4, NQO1, NRDE2, NSD1, NT5C3A, NXF1, NYAP2, PAMR1, PDLIM1, PDLIM7, PIK3R6, PISD, PLK2, PLPP1, PMEPA1, POPDC3, PPP4C, PRMT5, PRPSAP1, PSMC3, PSORS1C2, PTPN3, PUF60, RAB15, RAB1A, RAE1, RBBP7, RBFA, RBM25, RBM41, RECQL5, REV1, RGS12, RGS3, RNF166, RNF220, RNF4, RUNDC3A, SDHB, SLC16A5, SLC30A3, SLC30A8, SLC39A13, SMCO1, SMPX, SNRPA1, SPRYD3, ST3GAL4, TH, THBS1, TK1, TRPV5, VAV1

Column: 12864_2025_11424_MOESM8_ESM.xlsx-Supplementary_Table_8-node2
Genes (228): ACOX3, ACSBG2, ARSL, ASZ1, ATG4B, ATP7A, B3GAT3, BDNF, BGN, BMP4, C8B, CBL, CDKN2C, CFL2, CHMP6, CHST12, CNN1, COL11A2, COL4A4, CORO1B, COXFA4L2, CPNE1, CUTC, DDX55, DIS3L2, DKK1, DMAP1, DVL1, DYSF, EDAR, EFEMP2, EPHA1, EPO, FBLN5, FBXL15, FBXO5, GATA2, GGA3, GGT7, GJC2, GLS2, GNLY, GP1BB, GRAMD1B, GSN, GSTA1, GTF2IRD1, GTPBP4, H2AZ2, HDAC1, HDAC5, IGF1, IL2RA, ING4, IPO9, IPPK, ISOC1, IVD, KAT5, KAZN, KCNJ8, KIF26B, KLF1, KLF15, KLHL15, KRT75, LAMC1, LRP5, LRRC45, MAN2B2, MAP3K11, MAP3K4, MAP3K9, MAPK8IP1, MAPKAPK3, MBNL2, MLIP, MLXIPL, MPND, MPZL1, MRPL15, MRPL24, MRPL43, MRPL54, MVB12B, MYBL2, MYL1, MYO1G, MYOG, MYOM1, NAAA, NCAPD3, NCDN, NCOR2, NCSTN, NDRG2, NDUFA10, NDUFAF1, NEK2, NEK4, NFATC4, NFIC, NQO1, NRDE2, NT5C3A, NXF1, NYAP2, OS9, PAMR1, PDIA6, PDLIM1, PDLIM7, PEF1, PFKL, PHF7, PIGK, PISD, PLCD1, PLIN5, PLK2, PLPP1, PMEPA1, PODNL1, PPP4C, PRMT5, PRPSAP1, PRR7, PSMC3, PSMD10, PTPN3, PUF60, R3HCC1, RAB1A, RAE1, RAMP3, RANBP1, RASAL1, RASSF1, RBBP7, RBFA, RBM25, RBM41, RECQL5, REV1, RFC5, RGS12, RGS3, RGS9, RNASEH2B, RNF220, RNF4, ROBO4, RPS6KB2, RTN4R, RUFY2, RUNDC3A, RUSC2, RXRG, SAC3D1, SAMD14, SART3, SDHB, SDSL, SIPA1, SKI, SLC25A39, SLC30A3, SLC39A13, SLC4A11, SLC5A12, SMPX, SMYD3, SNRPA1, SNX17, SPDEF, SPEN, SPSB2, ST3GAL4, STN1, STRIP1, STUB1, SYDE1, TAF1A, TBX21, TH, THBS1, TK1, TMC4, TMEM150A, TMPRSS2, TMUB2, TNFAIP2, TNK2, TPPP3, TRAPPC14, TRH, TRIM8, TRIT1, TRPV5, TSNAXIP1, TSPAN5, TSPEAR, TXNRD1, UBA3, USP31, VAC14, VARS2, VAV1, VDAC1, VEGFA, VPS37B, VTN, WDR25, WEE1, WFS1, XPO4, XYLT2, YPEL3, ZC2HC1C, ZDHHC16, ZDHHC22, ZFYVE26, ZIC4, ZMYND10, ZNF335, ZNF687, ZNF79, ZNFX1
